Paper: PMC9077139
Gene lists read by software from the paper's tables and supplementary files (Rummagene). Names were converted to human gene symbols, whatever the organism studied; row order is not kept.

Column: RA-008-C7RA11534B.nxml--NO
Caption: i.e., the prefactor and activation energy, using the parameter calculation method,17,18,40 as shown in **Table 1**  Gas phase reaction pathways and kinetic parameters from DEZn and O2aG1G2G3G4G5G6G7G8G9
Genes (6): CLIC1, MSH5, BAG6, GPANK1, C6orf47, PRB3
